Paper: PMC12860658
Source: Rummagene, which extracts columns of genes from supplementary tables. Genes are given as human symbols even where the study used another organism, and not in the table's order.

Column: main.nxml-Table_3-Symbol
Genes (15): AKAP1, ATM, CHD1L, CHUK, DDX39A, EMC10, MACO1, MAFG, PLRG1, SLC6A16, TLR5, UBN1, WDR70, ZC3H11A, ZP3
